Paper: PMC9684058
Gene lists read by software from the paper's tables and supplementary files (Rummagene). Names were converted to human gene symbols, whatever the organism studied; row order is not kept.

Column: main.pdf-3-MGAT5
Genes (44): AK1, ANKFY1, APPL1, AQP7, AXL, BGN, BROX, CHMP6, COL15A1, COL6A1, CRB3, CRYZL1, DAG1, DCHS1, EHD3, GAS6, GGT6, GNB2, GPC3, GPC4, GPT, HPN, ISLR, ITFG1, MITD1, MVB12A, NUTF2, PDCD6, PKD2, PKHD1, PLCB1, PLXDC1, PPP1R21, PROZ, PRSS8, ROBO4, SEMA4A, SERPING1, ST3GAL6, THY1, TSPAN4, TSPAN8, UEVLD, VASN

Column: main.pdf-3-GNAI1
Genes (44): ABI3BP, ADAMDEC1, ATP6V0A4, ATP6V0D2, ATP6V1B1, ATP6V1H, B4GALT1, CDH16, CHMP4C, CKB, CUX2, CYBRD1, EDIL3, EGF, FAT4, FREM2, GOLGA7, GPRC5B, KL, KLK1, KNG1, LRRN4, MUC1, MUC20, NUTF2, OMD, PACSIN3, PCDHGC3, PDCD1LG2, PROM1, PTTG1IP, PVR, RPL29, SERINC5, SERPINI1, SLC12A1, SLC12A3, SORL1, ST3GAL4, TMEM52B, TPST2, TSG101, TSPAN7, UBTD1

Column: main.pdf-3-SERPINF1
Genes (27): AMBP, APOA4, ART3, B2M, CALB1, DDOST, DNASE1, FGA, GPLD1, HNRNPC, HP, HPX, HRG, IDH2, ITIH1, LMO7, MB, MGAM, MYOC, NNT, PHB2, PSMD11, PTGDS, RBP4, SLC25A5, SPTB, THBS4

Column: mmc5.xlsx-Table_S7-Table_S7_135_discriminatory_proteins_between_uEVs_from_patients_with_renal_hypoplasia_and_healthy_controls_related_to_Figure_2
Caption: Table S7. 135 discriminatory proteins between uEVs from patients with renal hypoplasia and healthy controls, related to Figure 2
Genes (132): ABI3BP, ADAMDEC1, AK1, AMBP, ANKFY1, APOA4, APPL1, AQP7, ART3, ATP6V0A4, ATP6V0D2, ATP6V1B1, ATP6V1H, AXL, B2M, B4GALT1, BGN, BROX, CA1, CALB1, CDH15, CDH16, CHMP4C, CHMP6, CKB, COL15A1, COL6A1, CPN2, CRB3, CRYZL1, CUX2, CYBRD1, DAG1, DCHS1, DDOST, DNASE1, EDIL3, EGF, EHD3, F11, FAT4, FGA, FREM2, GAS6, GGT6, GNAI1, GNB2, GOLGA7, GPC3, GPC4, GPLD1, GPRC5B, GPT, HNRNPC, HP, HPN, HPX, HRG, IDH2, IGLL5, ISLR, ITFG1, ITIH1, ITLN1, KIF12, KL, KLK1, KNG1, LMO7, LRRC15, LRRN4, MAN1A1, MB, MELTF, MGAM, MGAT5, MITD1, MUC1, MUC20, MVB12A, MYOC, NECTIN2, NECTIN4, NNT, NUTF2, OMD, PACSIN3, PCDHGC3, PDCD1LG2, PDCD6, PHB2, PKD2, PKHD1, PLCB1, PLG, PLXDC1, PPP1R21, PROM1, PROZ, PRSS8, PSMD11, PTGDS, PTTG1IP, PVR, RBP4, ROBO4, RPL29, SEMA4A, SERINC5, SERPINF1, SERPING1, SERPINI1, SLC12A1, SLC12A3, SLC25A5, SORL1, SPTB, ST3GAL4, ST3GAL6, TF, THBS4, THY1, TMEM52B, TPST2, TRHDE, TSG101, TSPAN4, TSPAN7, TSPAN8, UBTD1, UEVLD, VASN
